Paper: PMC3723511
Gene lists read by software from the paper's tables and supplementary files (Rummagene). Names were converted to human gene symbols, whatever the organism studied; row order is not kept.

Column: 1744-8069-9-34.nxml--Unnamed_16
Caption: selected as the top candidates associated with dysesthesia, respectively, after the second stage (Table **5**)  Top candidate SNPs selected after second stage analysis in 3-stage GWAS targeting nonsynonymous SNPs (dysesthesia)METTL4TNFSF13RNASET2PEBP4LOC727776AXIN2LOC645581
Genes (5): AXIN2 METTL4 PEBP4 RNASET2 TNFSF13
